Paper: PMC12819937 (part 2 of 2)
Source: Rummagene, which extracts columns of genes from supplementary tables. Genes are given as human symbols even where the study used another organism, and not in the table's order.

Column: 18_2025_6007_MOESM4_ESM.xlsx-Skin-KC-gene_a
Genes (523): IL33, SLITRK6, LTB, TULP1, IL1RAP, ULBP2, WNT11, BTLA, NPY, TF, ENTPD1, COL12A1, CD200, COL4A1, UTS2B, IL36G, COL4A2, LEFTY1, VCAM1, LRRC4B, NLGN1, AGRP, IL10, WNT16, QRFP, L1CAM, F11R, CXCL10, COL9A3, CCL27, PDGFA, FBN1, FGF22, COL6A1, GJA1, RBP4, APLN, CD34, NTF3, GDF10, DSC2, WNT10A, CD55, MST1, CXCL3, SDC1, ICAM1, SLITRK5, SEMA3E, TNFSF11, CCL15, IL22, IGFL2, NTN4, F10, BTC, CCL19, IHH, VEGFD, TENM2, COL6A5, IL1RN, XCL2, EFNB2, CDH5, NMB, DAG1, COL6A6, CEACAM6, PTPRC, ASIP, IL24, KLRB1, CCL5, LPAR3, SEMA4A, COL8A1, CLSTN1, FGF8, COL10A1, CEACAM1, CCL26, NTN1, GDF5, COL18A1, IFNG, MDK, CDH3, OMD, FGFR4, LEP, THY1, GAS6, AREG, IFNE, CSPG4, EFNA5, NRXN1, CEACAM8, TNFSF12, NRXN2, NTF4, COL8A2, IGF1, TENM1, WNT9B, CRLF2, TNFSF14, CD226, INHBC, IL6, CD1D, PSAP, LRFN5, JAM3, COL2A1, LGALS3, LAMC1, IL1B, HFE, CTSG, MMP2, PLG, COL11A2, MADCAM1, WNT6, SCT, CCL4, INHBE, COL4A5, THBS1, IL25, SEMA7A, WNT9A, BAG6, EDN1, GHRL, EFNA4, PMCH, COL19A1, SLITRK4, GNRH1, CD58, RSPO1, COL5A2, UTS2, CD93, JAG1, CDH7, APELA, FASLG, NECTIN1, EFNA1, OSM, LRFN4, KISS1, PTN, POMC, CXCL14, FTL, TNFSF4, SOSTDC1, IL36B, TNFSF18, AGT, IGFL1, COL1A2, SFTPD, NLGN2, COL13A1, FGF1, IL34, CCL3L1, C1QL2, TAC1, EPO, PVR, CCL24, TGFA, GAL, NPFF, CCL22, LRRTM3, PPY, CDH1, EFNA2, EFNA3, FLRT1, NLGN4X, RTN4R, LRPAP1, LPAR1, C1QL1, CCL3, CLCF1, LCN2, NRTN, CSF3, SEMA4G, PDGFD, NRG2, WNT7B, PYY, SEMA4D, TGM2, ICAM3, F2, MSTN, CNTF, COL28A1, DHH, CDH2, FLT3LG, EDN3, TNF, ICAM2, ANGPT2, EGF, SELE, CCL20, GJC1, IL26, NTS, WNT3A, INS, BMP4, C3, HGF, HLA-B, CD96, CCL7, TAFA5, TNFSF9, CXCL1, TENM4, LRRC4C, WNT5A, CXCL11, CSF2, COL6A3, CXCL2, CCL25, IL19, PTHLH, CD276, WNT5B, SLITRK3, FN1, VIP, CORT, HEBP1, APOE, DLK1, IL11, JAG2, COL4A6, AMH, BST2, ICAM4, PDCD1LG2, RSPO3, APLP2, NXNL1, EDN2, APP, LRRTM4, CD52, COL17A1, WNT2B, COL6A2, CXCL5, CD248, NECTIN3, EREG, CEACAM5, BMP5, LRRTM2, WNT4, FGF5, CXCL9, TNFSF13B, CADM1, HCRT, PNOC, CD48, RAET1E, PDGFC, DSG2, CHL1, MPZL1, PLA2G2A, LAMA3, GJA3, LAMA2, SHH, PTPRS, ALCAM, VEGFB, NRG4, CD160, TAX1BP3, IL7, EFNB3, CCL28, TGFB3, ESAM, DLL1, CLEC2A, PECAM1, NSMF, PODXL2, TNFSF8, TNFSF15, SDC2, GDF6, PRNP, NLGN4Y, C4A, IFNL1, APOA1, CCL1, DKK1, BMP6, COL4A3, CSF1, COL3A1, FGF7, IL18, FTH1, OXT, JAM2, NCR3LG1, SEMA3F, COL9A1, XCL1, GPR15LG, CXCL8, NELL2, ARTN, SIGLEC15, HBEGF, ADM2, NECTIN2, PLAUR, ERVH48-1, LCK, SEMA5A, CCL2, CXCL13, HLA-F, ANXA1, REN, FLRT3, KITLG, SEMA3A, BMP8A, GP1BA, RAET1L, CCL21, IGF2, CALCA, ULBP3, MICB, TNC, IL1A, COL11A1, BDNF, FGF10, FGF9, TNFSF13, ADCYAP1, PTPRD, CXCL16, CD274, DKK2, COL22A1, IL38, COL15A1, IGFL3, CD40LG, PENK, IAPP, CCL8, COL16A1, TAC3, LRRTM1, TGFB2, SPN, CADM3, GAST, HLA-E, FGF23, EPGN, NODAL, NRXN3, PLAU, GDF9, GJA5, NRG3, IFNL3, CCL16, ALB, NGF, PGF, FGF2, IL17C, WNT7A, DSG1, LEFTY2, FLRT2, PODXL, PPBP, CCL17, PROK1, PROK2, IL36RN, VWF, VTN, AGRN, CD320, COL24A1, SEMA4C, COL5A3, CCL11, SEMA6D, ANGPT4, GDNF, CCL23, CCK, NDP, WNT3, DLL4, ADM, FCER2, GNRH2, GRP, C1QL4, PDGFB, NMU, ANGPT1, DSC1, CDH6, COL14A1, PDYN, GDF11, CCL13, IL13, CX3CL1, CNTN1, THBS2, RARRES2, COL21A1, TNFSF10, IL2, SLIT2, HLA-G, SEMA6A, NCAM1, IL37, CRTAM, CD44, COL5A1, FGF19, COL9A2, WNT2, TENM3, CXCL12, BMP7, BMP2, CD70, TSLP, IGFBP3, INHA, DLL3, TGFB1, LTA, C5, CD24, CLEC2B, SLIT1, LGALS9, RSPO4, EFNB1, RELN, CCL18, COL7A1, CLSTN3, CLSTN2, UCN, ICOSLG, CD86, C1QL3, LPAR2, COL1A1, FGF17, PPIA, CD177, IL20, CXCL6, SPP1, CLU, CCL14, PI16, RAET1G, IL15, PROC, VEGFA, GDF7, COL27A1, SELPLG, CD47, NRG1, LIF, CD99, ULBP1, VEGFC, UCN2, APOB, SEMA3C, SLITRK2, NLGN3, WNT1, COL4A4

Column: 18_2025_6007_MOESM4_ESM.xlsx-Skin-KC-gene_b
Genes (413): EPHA2, VDR, MC1R, PTPRD, PLXNB1, FGFR4, F2RL2, ROR1, PROKR2, GRIK1, ACKR1, PTPRF, PECAM1, PTPRS, GRIA3, TBXA2R, CADM3, EPHA7, LEPR, CD72, CSF3R, SCTR, LGR6, ESR2, AR, GJA3, FCER2, LRP5, CCRL2, VIPR1, KISS1R, HRH1, ESR1, NRXN1, NRP2, HTR7, NTSR1, NECTIN1, UNC5B, GRIA1, ACVR2A, GALR2, CRIPTO, GABBR1, NECTIN3, EDNRB, CALCR, CMKLR2, PROKR1, KLRF1, KLRF2, CHRM4, EDNRA, PTGDR, ADRB2, TNFRSF1A, SELP, SFRP2, CD40, SFRP1, GRM3, SELE, ADGRG1, TACR1, PTGER1, NRP1, ADGRB3, GALR3, CCKBR, PTGDR2, F2R, DAG1, THBD, AVPR1A, EPHA1, TACR2, OPRL1, C5AR2, CDH2, GPR37L1, TNFRSF11B, CD2, PLXNA4, ADRA1D, PRLHR, CD74, GRIA4, TNFRSF14, GJA1, CD6, P4HB, TMEM219, NGFR, CTLA4, DCC, ITGAL, ADGRE5, LILRB2, IL6R, BSG, DPP4, NOTCH1, CDH3, TNFRSF10A, CD244, INSR, ADGRL2, CEACAM1, EPHA5, CADM1, GRM5, CD28, AGRN, MCAM, GRM8, CD36, GRPR, CCR4, ROR2, RORC, CEACAM8, TREML2, EPHA8, CXCR4, PTPRC, FRZB, EPOR, GPR17, DSC1, ACKR2, CCR10, MC2R, NECTIN2, EPHB4, NR1I2, CLEC4M, SFRP5, TIGIT, ADRA2A, TNFRSF17, IL1RAP, EGFR, CHRNA7, ADORA3, TNFRSF9, SSTR4, NRXN3, MERTK, OPRD1, KDR, LTB4R, ADORA2B, GPR15, CD38, SIRPA, SIGLEC10, ROBO3, DSC3, GPR39, CCR1, HTR2A, SPN, CHRM3, NMUR1, TNFRSF4, C5AR1, PVR, CD1D, NOTCH4, LGR5, PTGIR, HTR2B, RORA, SORT1, TNFRSF10B, PDCD1, PTH2R, SCARA5, MRC1, FAS, GPR37, KLRG1, MC5R, AXL, TNFRSF13B, ICOS, CHL1, CYSLTR1, APLNR, CCR7, ADGRE2, DSG2, HTR4, HCRTR2, ESAM, CHRM5, CLEC2D, GPR143, ADGRL1, CD44, TNFRSF12A, FPR3, MET, CD209, VIPR2, L1CAM, CD46, ADGRB1, NPY5R, CEACAM6, NMBR, JAML, GRM2, CRHR2, CD27, KIR3DL2, GRM7, CCR8, UNC5C, ADORA2A, CYSLTR2, TNFRSF10D, PTPRZ1, TNFRSF11A, PPARA, PTGER4, CDH6, CER1, PLXND1, CADM4, CD226, PPARD, PLXNC1, CX3CR1, ATP6AP2, SIRPG, CHRM1, TNFRSF21, EPHA3, LILRA4, OPRK1, MST1R, CD200R1, IL6ST, PTH1R, ERBB4, SSTR5, EPHB3, MPZL1, CDH7, CXCR1, TYRO3, EPB41L1, CXCR5, LRP8, FGFR1, CCR5, HTR1B, NTRK3, NPFFR1, PLXNB2, THRB, IGFLR1, DSC2, IGF2R, GJA5, FGFR2, NR1H3, TNFRSF18, ALK, F2RL3, MCHR1, ROBO2, NTRK2, ERBB3, JAM3, AVPR2, CMKLR1, GPER1, XCR1, SUSD2, TNFRSF8, GRM6, PTGER3, THRA, NPY1R, BMPR1A, HTR6, TNFRSF25, IFNGR1, RAMP3, VASN, EPHA4, PROCR, STRA6, AGTR1, MCHR2, TGFBR3, NPFFR2, KIT, TYROBP, ABCA1, SSTR2, HAVCR2, IGF1R, GHSR, ACKR3, GLG1, CDH5, CXCR3, ADGRL3, PILRA, SELL, CSF1R, ERBB2, SLC1A5, PPARG, KLRC2, CCR2, QRFPR, GALR1, ACKR4, FPR1, CXCR6, RORB, HRH3, CCR6, CCR3, PDGFRA, NOTCH3, CELSR3, GJC1, CD96, IL13RA2, APOBR, LRP6, VSIR, GABBR2, EPHB2, NTRK1, NECTIN4, PTGFR, ADORA1, UTS2R, SLC22A17, CNR2, NRXN2, VLDLR, HTR1D, SORL1, CNR1, PDGFRB, CD8A, GNRHR, KLRC1, OXTR, GPR55, FGFR3, FLT4, PLXNB3, C3AR1, TNFRSF10C, GRM4, SSTR1, LTBR, NRCAM, ADGRG6, GRIK3, HRH4, GRM1, ADRA1B, GRID2, LTB4R2, NCR3, ADGRB2, PGR, TFR2, TNFRSF13C, GRIA2, TEK, OLR1, ADRB1, ADRA2B, ACVR2B, OXER1, GPR75, EPHB6, ROBO1, CXCR2, SIGLEC1, OPRM1, NR1H2, HRH2, PIGR, NR3C2, TFRC, FLT3, PLAUR, HHIP, ADGRA2, FLT1, ADCYAP1R1, GRIK2, CD22, EPHB1, S1PR2, TNFRSF1B, KLRK1, LGR4, WIF1, ADRA2C, NOTCH2, PTGER2

Column: 18_2025_6007_MOESM4_ESM.xlsx-Oral-KC-gene_a
Genes (502): SDC2, DLL3, RSPO4, COL1A1, WNT4, TENM3, IL1A, CDH6, CCL22, FGF19, FBN1, CLCF1, COL21A1, DLL1, VEGFD, RAET1G, UTS2B, NCAM1, EFNB1, ADIPOQ, WNT5A, ICAM2, PROK2, LRFN5, CCL23, CD44, CD320, SEMA4D, TENM2, IL34, IL6, PODXL, TAFA5, COL4A6, FASLG, COL6A5, CRTAM, COL7A1, PDGFD, IFNG, CSPG4, COL27A1, SLITRK1, NDP, TNFSF14, TAX1BP3, CCL27, NTF3, SEMA3C, ERVH48-1, EFNA3, APLP2, C1QL4, CXCL14, APELA, COL2A1, AMH, NLGN1, PTHLH, LEP, COL16A1, SLITRK5, IL26, CD200, CALCB, MMP2, GPR15LG, CXCL10, CCL17, SLITRK4, CLU, FGF7, SEMA5A, PROK1, CD24, NLGN4X, PROC, IHH, NTN1, COL6A1, CEACAM5, IL37, COL4A4, REN, FLT3LG, DSG1, F2, HLA-F, CEACAM6, HLA-G, COL9A2, OXT, DKK1, EGF, RELN, SELPLG, C3, CXCL12, TULP1, IL1B, ADM2, SEMA4A, GDF9, IGFL3, SPN, AGRP, NECTIN2, AREG, POMC, EDN1, SLITRK6, SIGLEC15, INHA, SEMA6D, CEACAM1, SEMA3E, IL25, SLIT1, NPFF, COL13A1, PDGFC, GDF5, FGF20, CD70, TSLP, LAIR1, RSPO3, CCL2, NLGN4Y, CD58, CSF2, LCN2, AGRN, IFNE, JAG1, CD96, CCL26, GAST, LAMA2, TAC1, IFNA5, PLG, CXCL2, CCL25, GJC1, IL36G, TF, CXCL5, COL5A1, JAM3, PSAP, HEBP1, CD48, TNFSF13B, EDN2, APOA1, FGF1, WNT5B, IL17F, DSG2, EFNA4, COL17A1, PDGFA, CCL19, NLGN2, GDF10, EDN3, PTPRD, TNFSF4, CD226, F11R, CADM1, SEMA3A, GDF11, BTC, GNRH1, APOE, ALB, MADCAM1, CD40LG, LTB, MST1, DKK2, FGF2, PPY, MICB, PRNP, COL8A2, COL5A2, INHBE, CRLF2, COL11A1, GAS6, CCL3, RSPO2, SFTPD, TNFSF13, PSPN, MDK, NRG2, COL4A1, SOSTDC1, CD80, WNT9A, TNFSF15, PTPRC, WNT9B, EFNA5, ALCAM, FGFR4, EFNB2, BMP10, TENM1, BDNF, EPGN, NSMF, VIP, VEGFA, FGF17, IL20, COL6A2, NGF, WNT10A, ICAM1, TNF, ADM, WNT3, PI16, IL10, IL13, CSF1, COL6A3, MPZL1, NMB, VTN, APP, COL6A6, BAG6, ADCYAP1, OMD, IL36A, TENM4, LAMA3, IGF1, ARTN, ESAM, CD248, CD99, JAG2, CDH3, SEMA6A, PECAM1, HLA-E, COL10A1, C1QL3, DLK1, THBS1, EREG, WNT11, COL12A1, ICOSLG, FTH1, IL36B, TAFA4, IFNL1, TNFSF10, CSF3, LRRTM2, BTLA, PTN, FGF22, CXCL13, NRXN3, CCL14, GDF7, COL3A1, TAC3, IL38, CLEC2B, ANGPT4, SPP1, COL28A1, CEACAM8, RAET1L, JAM2, VWF, CXCL16, SEMA4G, COL5A3, CTSG, VEGFC, CD34, COL9A1, EFNA1, PGF, CD93, PNOC, FLRT2, CD47, CCK, CDH1, NPY, PLAU, GJA5, NCR3LG1, SEMA7A, LRRC4C, PPIA, CCL7, CLSTN2, ICAM4, BMP2, COL11A2, FTL, BMP7, PVR, CD55, TGFA, CXCL11, ANXA1, IL19, FGL1, IL36RN, LGALS9, ULBP1, GDF3, NTN4, LHB, LRPAP1, NRXN2, IL18, IL5, ICAM3, RARRES2, KITLG, DSC2, TNFSF9, GDNF, BMP6, NRXN1, IGFL1, CD177, CD160, NECTIN1, IL1RAP, LTA, NXNL1, WNT6, CD274, CHL1, CCL3L1, MSTN, CCL4, ANGPT1, NMU, PMCH, HBEGF, CD276, QRFP, COL4A5, CNTF, SEMA4C, NELL2, ULBP3, TNFSF18, TGFB3, TGFB1, CCL5, RTN4R, COL18A1, DAG1, CD86, SELE, IGF2, BMP4, IL15, CLSTN1, CALCA, CD52, NTF4, PODXL2, NTS, GJA1, PDGFB, FGF8, IL22, NRG1, C5, CXCL6, IFNK, CCL13, LCK, F10, CXCL8, LPAR2, GAL, SDC1, CLSTN3, RNASET2, APLN, C1QL1, DSC1, PDCD1LG2, CADM3, LPAR1, L1CAM, NRTN, LRRC4B, WNT2, EPO, TNC, IL7, CCL24, IL33, IGFL2, COL4A2, NLGN3, SLITRK2, DHH, OSM, CCL21, CCL28, SCT, NRG4, IL24, IGFBP3, KISS1, ENTPD1, FN1, XCL2, ANGPT2, IL11, KLRB1, WNT7A, FGF10, PLAUR, CX3CL1, BMP8A, IL1RN, VEGFB, WNT2B, WNT16, CDH2, COL8A1, CCL8, RAET1E, NPPA, FGF9, COL24A1, COL15A1, SEMA3F, ULBP2, FLRT1, TNFSF11, HFE, COL9A3, EFNB3, HGF, LGALS3, RBP4, PTPRS, LIF, NECTIN3, CCL16, LRFN4, THPO, RSPO1, LAMC1, GHRL, CXCL3, PLA2G2A, COL22A1, VCAM1, GP1BA, CORT, THY1, FLRT3, COL14A1, SLIT2, CNTN1, SHH, UTS2, GJA3, COL4A3, CDH5, WNT7B, WNT3A, COL1A2, FGF23, CXCL9, THBS2, TNFSF12, DLL4, LPAR3, EFNA2, TGFB2, CXCL1, TGM2, INHBC, ASIP, XCL1, PENK

Column: 18_2025_6007_MOESM4_ESM.xlsx-Oral-KC-gene_b
Genes (398): HTR1B, VLDLR, FPR1, CLEC2D, SELL, GRM4, ADGRL3, FGFR4, EPHA1, CD28, IL1RAP, ADGRL2, NGFR, TGFBR3, CCKBR, NOTCH4, NOTCH3, CD22, TNFRSF12A, NTSR1, TYROBP, ACKR2, DSC2, PROKR2, NPR1, CD27, SELP, SLC22A17, OXTR, AVPR1A, TYRO3, HRH3, HTR1F, CHL1, HTR7, TNFRSF4, PTGIR, GALR2, SORL1, GJA1, CADM4, ROBO3, PTPRF, ROR1, NRP1, VSIR, GRM7, LGR5, GABBR1, NTSR2, TREML2, EPHB1, NTRK3, FLT4, SFRP4, CCR2, PGR, SELE, PTGDR2, HTR3B, VIPR1, S1PR2, PDGFRA, CYSLTR2, LEPR, P4HB, NR1H2, ADRB1, NOTCH1, ERBB2, EDNRB, FRZB, DRD5, SFRP2, ADGRL1, MET, TMEM219, PDGFRB, ESR2, CNR1, THRB, GJC1, TNFRSF9, TLR8, CD8A, TNFRSF10C, SSTR4, SUSD2, VIPR2, PRLHR, AGRN, DRD4, MPZL1, IGFLR1, MC1R, FLT1, ROBO2, PILRA, GRIA4, CCR3, CCR1, HTR2B, GRM5, KLRK1, ACKR3, HAVCR2, LAG3, KISS1R, ACVR2B, MRC1, F2RL2, CADM3, NPFFR1, C5AR1, PTPRD, TIGIT, TNFRSF10D, CSF3R, CCR7, DAG1, CEACAM1, OPRK1, EPHB3, NRP2, CCR10, HTR4, C3AR1, CDH2, TEK, HRH2, TFRC, KLRG1, NR1H3, DSC3, OPRL1, FPR3, EPHA4, ACVR2A, CD96, BMPR1A, LRP6, TNFRSF21, NPY5R, CD80, UNC5D, EPHA2, EGFR, EPHB4, NCR3, GABBR2, PTPRS, ESAM, NOTCH2, MPL, ADRB2, GHSR, TFR2, GPR55, SLC1A5, GPER1, DRD1, GRM6, CDH5, GJA3, TNFRSF10B, CD244, MERTK, SIGLEC10, GPR75, SSTR1, ADGRB1, SSTR5, F2R, IL13RA2, NECTIN3, GRIA1, NRXN2, TBXA2R, ALK, VASN, ESR1, GRIK2, CX3CR1, EPHA3, CDH3, LTBR, GNRHR, ADGRE2, GJA5, ABCA1, CSF1R, TACR1, SORT1, KLRF1, GPR37L1, CXCR3, NECTIN2, JAML, CD72, NRXN1, UNC5C, ROBO1, GRID2, IL1RAPL1, NECTIN4, OXER1, VDR, IGF2R, TNFRSF25, WIF1, CTLA4, NMUR1, ADORA1, GALR1, PTGFR, TNFRSF14, FLT3, KDR, PPARD, PLXNC1, PECAM1, LGR4, AXL, ICOS, CELSR3, GRIK1, ADORA3, CDH6, DSG2, CCRL2, PROKR1, KIT, CXCR1, TNFRSF1A, NPY1R, KLRC1, IL6R, ADRA1A, OLR1, IFNGR1, ACKR1, CADM1, PVR, NECTIN1, LRP5, GPR39, CD209, HRH1, ADRA2A, EDNRA, STRA6, UNC5B, ADRA2C, CNR2, RORC, FGFR1, NRCAM, TNFRSF13C, EPOR, PTGER2, CD40, EPHA7, ADORA2B, KLRC2, MCAM, SCARA5, DSC1, NTRK1, L1CAM, AVPR2, CD36, MST1R, ATP6AP2, JAM3, CMKLR1, CXCR5, GPR37, GPR15, CD2, CD6, CXCR2, CD46, GLG1, TACR2, ADGRG1, CYSLTR1, RAMP3, ADORA2A, ADRA1B, THRA, CMKLR2, HTR2A, CEACAM8, ADGRG6, OPRM1, LILRB4, CCR5, CEACAM6, GRIA2, PTGER3, NR3C2, EPB41L1, ADRA2B, AR, CCR4, LGR6, SIRPG, LHCGR, SSTR2, SIGLEC1, IL6ST, PTPRC, THBD, GRM2, SPN, HTR6, TNFRSF1B, PDCD1, RORB, PLXND1, F2RL3, TNFRSF17, PROCR, CD38, CD200R1, GPR143, UTS2R, ITGAL, EPHB2, NRXN3, SFRP5, NMBR, HHIP, PTPRZ1, SFRP1, GRIA3, PTGDR, FAS, BSG, FGFR3, RORA, PPARG, CLEC4M, PTGER1, ERBB4, CXCR6, GALR3, GRM8, ERBB3, OPRD1, TNFRSF18, PIGR, CD226, HRH4, PTH2R, DRD2, CD74, PTGER4, TNFRSF11B, PLXNB2, LRP8, PTH1R, ACKR4, CXCR4, TNFRSF11A, TNFRSF10A, LILRB2, QRFPR, PLXNB3, C5AR2, ROR2, ADGRB3, CD44, PLXNA4, EPHA5, ADGRA2, ADGRE5, MC5R, PLAUR, SIRPA, FGFR2, NR1I2, EPHB6, MCHR1, XCR1, LTB4R2, HTR1D, ADGRB2, DPP4, LTB4R, MCHR2, IGF1R, PLXNB1, HTR3A, NTRK2, GRM3, APLNR, PPARA
